Gene lists read by software from the paper's tables and supplementary files (Rummagene). Names were converted to human gene symbols, whatever the organism studied; row order is not kept.

Genes (15): CD34 CD68 EEIG1 FBXL5 GFAP OLIG2 PACS1 PATL1 RELN SAMD3 SIGLEC8 SP140 STRBP STX3 TSPAN5
Column: 41398_2021_1373_MOESM1_ESM.docx-1-Proxy_gene
Caption: was available for 5257 participants. Characteristics of these subjects are provided in Supplementary Table **S1**  Supplementary Tables and Figures

Genes (79): ABCA7 ABCG1 ABI3 ACE ADAM10 ADAMTS1 ADI1 AKAP9 APOE APP BIN1 CASP7 CASP8 CASS4 CD2AP CD33 CELF1 CLU COBL CR1 ECHDC3 ECRG4 EPHA1 FBXL7 FERMT2 FRMD4A GALNT7 GLIS3 GPAA1 HDAC9 HLA-DRB1 HLA-DRB5 INPP5D IQCK ISYNA1 KANSL1 KCNMB2 MAPT MEF2C MS4A2 MS4A4A MS4A6A NCR2 NME8 NOTCH3 OARD1 OR8G5 OSTN PICALM PILRA PLCG2 PLD3 PLD4 PLXNA4 PSEN1 PSEN2 PTK2B SLC10A2 SLC24A3 SLC24A4 SORCS1 SORCS2 SORCS3 SORL1 SPI1 SRRM4 TM2D3 TP53INP1 TPBG TRAPPC12 TREM2 TREML2 TRIP4 TSPOAP1 UNC5C USP6NL WWOX ZCWPW1 ZNF804B
Column: 41398_2021_1373_MOESM1_ESM.docx-3-Nearest_Gene
Caption: was available for 5257 participants. Characteristics of these subjects are provided in Supplementary Table **S1**  Supplementary Tables and Figures

Genes (27): ARHGAP45 ARL17A BIN1 CD2AP CNN2 CR1 EPHA1 HLA-DRB1 HLA-DRB5 INPP5D KNOP1 LRRC25 LRRC37A2 MADD MINDY2 MS4A4A MS4A6A MYBPC3 NME8 PILRB PTK2B SLC24A4 SUPT4H1 TAS2R60 TP53INP1 TRAPPC12 TRIM35
Column: 41398_2021_1373_MOESM1_ESM.docx-8-eGene
Caption: was available for 5257 participants. Characteristics of these subjects are provided in Supplementary Table **S1**  Supplementary Tables and Figures

Genes (24): ABCA7 ADAM10 BIN1 CD2AP CR1 EPHA1 HLA-DRB1 HLA-DRB5 INPP5D IQCK ISYNA1 KANSL1 MAPT MS4A2 MS4A4A MS4A6A NME8 PTK2B SLC24A4 SPI1 TP53INP1 TRAPPC12 TSPOAP1 ZCWPW1
Column: 41398_2021_1373_MOESM1_ESM.docx-8-Nearest_AD_Gene
Caption: was available for 5257 participants. Characteristics of these subjects are provided in Supplementary Table **S1**  Supplementary Tables and Figures

Genes (5): CR1 HLA-DRB1 HLA-DRB5 KNOP1 LRRC37A2
Column: 41398_2021_1373_MOESM1_ESM.docx-11-eGene
Caption: was available for 5257 participants. Characteristics of these subjects are provided in Supplementary Table **S1**  Supplementary Tables and Figures

Genes (6): CR1 ECHDC3 HLA-DRB1 HLA-DRB5 NCR2 WWOX
Column: 41398_2021_1373_MOESM1_ESM.docx-12-eGene
Caption: was available for 5257 participants. Characteristics of these subjects are provided in Supplementary Table **S1**  Supplementary Tables and Figures

Genes (43): ACOT4 ATXN7L3B CAB39L CDA CDC25B CHCHD2 CTNS CYSTM1 ERMAP GIMAP5 GNL3 GPNMB GSR GUF1 HAUS4 HPR IFI27L2 INPP1 IQGAP1 LRPAP1 LRRC2 MPPE1 MRPS10 NRBF2 OSCP1 PPFIA1 PPP2R1B QTGAL RAD51C RBPMS2 RTN4 SLFN5 SPSB2 SUSD1 TBC1D9B TCEA3 TCF19 TEN1 TOP3B WWOX YWHAB ZNF467 ZXDC
Column: 41398_2021_1373_MOESM1_ESM.docx-13-Gene
Caption: was available for 5257 participants. Characteristics of these subjects are provided in Supplementary Table **S1**  Supplementary Tables and Figures

Genes (43): ADORA2B AFG2B AK5 AMACR ARHGEF3 ASRGL1 BATF3 BLVRA CCDC13 CENPP CEP20 CLTCL1 DHRS1 DRC8 EPG5 ERCC3 EXOSC6 FADD GSTM3 HSD17B12 IFI27L1 ISCU ITIH4 LPIN2 MAEL MSH3 MUL1 NTAQ1 PDLIM5 PPM1N SELL SNX19 SPATA7 SULT1A1 TAF1C TESK2 TFB1M TRAPPC4 TRIM35 TTC21B UBALD2 YEATS4 ZMYND12
Column: 41398_2021_1373_MOESM1_ESM.docx-13-Gene_1
Caption: was available for 5257 participants. Characteristics of these subjects are provided in Supplementary Table **S1**  Supplementary Tables and Figures

Genes (5): CR1 ECHDC3 HLA-DRB1 HLA-DRB5 WWOX
Column: 41398_2021_Article_1373.nxml--A_eQTLs_and_ct-eQTLS_in_established_AD_genes_in_both_blood_and_brain
Caption: account for a large proportion of the genetic risk for late-onset AD10 revealed that **3**  Top-ranked ct-eQTLs in myeloid cell typeseGeneSLC12A1DLG2ABCA9PTPRGCLNKNFXL1FCRL5HLA-DRB5FMODABCA6INPP5FRBMS3ARHGAP44C4BPADCLK2PAMMYO1EDSPROR1CACNB2

Genes (8): APOE CD2AP CELF1 CLU CR1 MAF MS4A6A PTK2B
Column: 41398_2021_Article_1373.nxml--Lead_eQTL_variant

Genes (5): CD6 MADD MAF PTK2B RELB
Column: 41398_2021_Article_1373.nxml--Unnamed_8

Genes (20): ABCA6 ABCA9 ARHGAP44 C4BPA CACNB2 CLNK DCLK2 DLG2 DSP FCRL5 FMOD HLA-DRB5 INPP5F MYO1E NFXL1 PAM PTPRG RBMS3 ROR1 SLC12A1
Column: 41398_2021_Article_1373.nxml--A_Monocytes_macrophages

Paper: PMC8079392
